Paper: PMC9830879
Gene lists read by software from the paper's tables and supplementary files (Rummagene). Names were converted to human gene symbols, whatever the organism studied; row order is not kept.

Column: 12906_2023_Article_3834.nxml--No
Caption: Size analyses of the prepared nano-scaled emulsions and their ingredients are listed in Table **3**  Characteristics of the prepared nano-scaled emulsions containing MPEOMPEOF1F2F3F4F5F6F7F8F9F10
Genes (8): ATP5PF, F5, F2, F10, F9, F8, F7, F3
